Paper: PMC9284715
Source: Rummagene, which extracts columns of genes from supplementary tables. Genes are given as human symbols even where the study used another organism, and not in the table's order.

Column: 12575_2022_Article_172.nxml--Target_gene
Caption: UCEC in TCGA database, as well as the survival and clinical phenotypes dataset, and 1**2**  List of overall survival associated genes derived from enhancersAPOBEC3HLEF1ZFHX4SLC16A1FZD10CARD18SLC47A1RIMS4NPDC1DACT2MAL2DGCR9LRRN2LRRC32FLGGLDCZFP82MSH6LRRC8CMAP4K3MACC1SIM2NCR1MEG8IGFBP7IRX5SIX3FOXA2CCDC144NLGAS1GRAMD1BTTC9MYCNCDKN2APRR15ETS2ADAMTS16FBXO16CD200MSX2HOXC4TBC1D30WT1SLC44A3UNC93AGATM
Genes (43): ADAMTS16, APOBEC3H, CARD18, CD200, CDKN2A, DACT2, ETS2, FBXO16, FLG, FOXA2, FZD10, GAS1, GATM, GLDC, GRAMD1B, HOXC4, IGFBP7, IRX5, LEF1, LRRC32, LRRC8C, LRRN2, MACC1, MAL2, MAP4K3, MSH6, MSX2, MYCN, NCR1, NPDC1, PRR15, RIMS4, SIM2, SIX3, SLC16A1, SLC44A3, SLC47A1, TBC1D30, TTC9, UNC93A, WT1, ZFHX4, ZFP82
